Paper: PMC4014394
Source: Rummagene, which extracts columns of genes from supplementary tables. Genes are given as human symbols even where the study used another organism, and not in the table's order.

Column: pcbi.1003607.s012.xlsx-Sheet1-Unnamed_2
Caption: subjected to similar structural analyses as previously described for SCEs (details are provided in **Table S10**)  Data on the filtered splicing factor binding site dataset. (XLSX)  Click here for additional data file
Genes (24): FMR1, TPM2, BRCA1, SRSF7, PTPRC, MYC, FGFR2, IGF1, MAPT, APC, BCL2L1, NF1, HBB, FN1, FGB, GRIN1, CFTR, F3, SMN2, CD44, FAS, CBS, PLP1, SMN1
